Paper: PMC8261504 (part 129 of 183)
Source: Rummagene, which extracts columns of genes from supplementary tables. Genes are given as human symbols even where the study used another organism, and not in the table's order.

Column: ADVS-8-2101458-s006.xlsx-S_Table_8_1_TCGA-Unnamed_141
Caption: Supporting Table 8.1  Click here for additional data file
Genes (821): ABAT, ABCC6, ABHD1, ABHD14B, ABTB3, ACADL, ACBD3, ACOT11, ACOT13, ACSL3, ACSS2, ACTN1, ACTR1A, ACTR3, ACVR1, ADAM28, ADCK2, ADCY1, ADD1, ADGRG2, AFG2B, AGPS, AHR, AIFM1, AIRIM, AKR1A1, AKR7A3, AKT2, ALDH1A3, ALDH2, ALDH3A2, ALDH7A1, ALDOC, ALK, ALPK2, AMOTL1, ANAPC5, ANGPTL3, ANKEF1, ANLN, ANP32A, ANXA1, ANXA2, APBB2, APOA5, APOBEC3B, APOE, AQP3, ARHGAP5, ARHGEF28, ARL2, ASCC1, ASPDH, ATF1, ATL3, ATN1, ATP2B4, ATP5F1A, AURKB, AVP, AXIN2, B4GALT1, BANP, BATF, BATF3, BBIP1, BBS10, BCAM, BCL2L1, BCL7A, BCL7B, BFSP2, BIRC3, BKGD, BLMH, BLTP2, BMP7, BRD3OS, BRF1, BRI3BP, C1QA, C1orf54, C20orf96, C2orf68, C3AR1, CA2, CACNA2D1, CALML4, CAMK2A, CAMK2N1, CAPRIN2, CASK, CASP1, CASP3, CASP9, CAVIN2, CBLB, CCDC134, CCDC28A, CCDC82, CCL2, CCL21, CCND2, CCNG1, CCNG2, CCT7, CD177, CD320, CD40LG, CD44, CD59, CDA, CDCA5, CDCA7L, CDH6, CDHR2, CDKN2B, CDKN3, CENPF, CENPK, CEP135, CEP55, CERS2, CFAP46, CFLAR, CFTR, CGGBP1, CGREF1, CHI3L1, CHRNA5, CHST1, CHSY1, CHURC1, CILP2, CIMAP1B, CIP2A, CIT, CITED2, CLCN6, CLOCK, CLPTM1, CLTA, CMC1, CMTM6, CNDP2, CNIH1, CNIH3, CNKSR3, CNN1, CNOT3, CNOT6, CNTN2, COL4A6, COPS5, COQ4, CORT, COX11, COX18, COX6A2, CP, CPT2, CREB5, CRHR2, CRTAP, CTAGE9, CTNNA1, CTNNB1, CTPS1, CTPS2, CTSB, CTSL, CUL4B, CX3CL1, CXCL3, CXCL5, CXCR1, CXXC5, CYB5R1, CYBRD1, CYP17A1, CYP1A1, CYP2D6, CYP4B1, DAD1, DBF4, DBT, DCBLD2, DCUN1D3, DDB2, DEK, DEPP1, DHODH, DHRS12, DHX37, DIDO1, DIPK1A, DKK3, DLX3, DMPK, DNAAF10, DNAJB9, DOCK5, DOK3, DPPA4, DPYSL2, DRAM2, DRC8, DRD4, DSE, DTX3L, DUOXA2, DUSP10, DUSP4, DUT, DYNC1H1, DYNLT5, DYSF, E2F3, EBF3, EBNA1BP2, ECM1, EEF1B2, EEF1D, EFEMP1, EFHD2, EGF, EGR1, EID1, EIF3I, EIF3J, ELOVL2, EMID1, EMP2, ENO3, ENPP2, EP300, ERGIC2, ETAA1, EVL, EXPH5, EZH2, F11R, F13A1, FABP5, FAM171A1, FAM81A, FAM90A9, FANCL, FARSA, FAXC, FDX1, FERMT3, FGF18, FGF7, FGFBP2, FGFR2, FHIP1A, FHL1, FLT1, FLT4, FMOD, FRMD5, FXN, FXYD2, FXYD3, FYN, FZD2, FZR1, GAB2, GABRA3, GAPDH, GATA3, GATAD2B, GFER, GFRA1, GGH, GHSR, GINS3, GIT2, GJB3, GLRX, GLUD1, GNAI3, GNG3, GNGT2, GNL3, GNS, GOLGA4, GOLGA8A, GOLGA8B, GP5, GPC6, GPI, GPM6A, GPR18, GPR180, GPS1, GPSM2, GRB7, GRIA3, GRIK3, GRIN2C, GRM8, GRP, GSTA3, GSTM3, GSTP1, GSTT4, GTF3A, GTPBP2, GTPBP6, GZMK, H2BC5, HACL2, HDAC2, HELLS, HGF, HINT3, HLA-DPA1, HLF, HMGCS1, HMGCS2, HNF4A, HNRNPDL, HNRNPL, HSD17B11, HSD17B4, HSPH1, HTR1A, IARS1, ICOSLG, ID3, IDE, IDH3A, IER2, IFIT5, IFNG, IFT57, IGDCC3, IGF2R, IGFBP3, IGFBP6, IGSF6, IKZF1, IL11, IL1RAP, IL1RN, IL33, ILF3, IMMT, IMPDH1, INPP5E, IPO5, IRAG1, IRF2, IRF4, IRF7, ISLR, ITCH, ITFG2, ITGAV, ITGB1, JUN, KCNA10, KDM1A, KDM5A, KIF18B, KIF23, KIF3B, KLC1, KLC4, KLF2, KLF4, KLF9, KLHL21, KLHL23, KRT25, LAMB3, LAMC2, LAMP3, LARP1, LARP6, LDHAL6B, LGALS8, LILRA1, LIMCH1, LLGL2, LMAN1, LMX1A, LMX1B, LPCAT1, LPIN1, LRATD2, LRFN3, LRIG3, LRRC15, LRRC37B, LRRC41, LRRC8E, LXN, LYPD2, LYPLA1, LYZL6, M6PR, MACIR, MAML1, MANF, MAP1B, MAPKAPK3, MAPRE2, MCCC1, MCM2, MCM4, MCUB, MDGA1, ME1, MEA1, METTL26, MFAP2, MFSD2A, MGST1, MIER2, MKKS, MKRN1, MMADHC, MORN2, MOS, MPHOSPH6, MRC2, MRFAP1, MRPS12, MSTN, MSTO1, MT-CO1, MT1X, MTDH, MTUS1, MUC5B, MXRA8, MYBPH, MYC, MYCL, MYL12B, MYLIP, MYRF, N4BP2L2, NAE1, NAMPT, NAP1L1, NAP1L2, NAP1L5, NBPF14, NCAM1, NCAPD2, NCDN, NCOR2, NDC80, NDRG1, NDUFA10, NDUFB4, NDUFS4, NDUFS6, NEDD4, NEDD8, NELFA, NELL2, NEO1, NFKBIA, NFKBIB, NFYB, NFYC, NHERF1, NID2, NIF3L1, NKX2-5, NME4, NMNAT2, NNT, NOP16, NPL, NPM1, NPNT, NQO1, NR1D1, NR4A3, NRDE2, NSMAF, NTRK2, NTRK3, NUDT15, NUP133, NUP50, NUP93, ODAD1, ODC1, OIT3, OLIG1, OPCML, OPN3, OR1D4, OR1N2, OR7C2, ORC6, P2RY13, P3H2, PAG1, PAPOLA, PAPSS2, PARD6B, PARN, PARP11, PBK, PCMTD2, PCNA, PCTP, PCYOX1, PDE6G, PDE8A, PDHB, PDLIM1, PDLIM3, PDXK, PDZK1IP1, PEA15, PENK, PFKFB2, PFKFB3, PFKP, PGAM2, PHB1, PHF6, PI16, PIK3CA, PIK3CB, PIK3CD, PIK3R5, PKM, PLA2G4F, PLAT, PLCB3, PLD6, PLEKHA5, PLEKHH1, PLTP, PLXNA1, PMP2, PNP, PNPLA8, POLD2, POP4, POPDC3, PPIA, PPIC, PPIE, PPP2R2C, PPT1, PRDM2, PREX1, PRKCA, PRKCE, PRKCQ, PRL, PRPF39, PRR16, PRSS35, PRTN3, PSAT1, PSG11, PSMB10, PSMB3, PSMB8, PSMB9, PSMC1, PSMC2, PSMC6, PSMD12, PSMD6, PSME1, PTGER4, PTGS1, PTTG1, PXN, PYCARD, PZP, QPRT, RABGAP1, RABGAP1L, RACK1, RAD1, RAD54L, RAE1, RALYL, RAP1B, RASA3, RBL2, RBM47, RBPJ, RBPMS, RCN1, RCN3, RDM1, REEP3, REG3A, REM2, REV3L, REXO2, RFC5, RHEB, RHOA, RHOH, RILPL2, RIT2, RNASEH2A, RNF128, RNF25, RNF34, RORC, RPA1, RPAP3, RPL18A, RPL5, RPN1, RPP14, RPS26, RPS27, RPS27A, RRAS2, RTN2, RXFP1, S100A11, S100A14, SARAF, SASH1, SBF2, SCARF1, SCG3, SDC1, SDC2, SDC4, SEC24C, SEC61A1, SEC63, SEMA3B, SERF2, SERPINA3, SERPINE2, SESN3, SETMAR, SEZ6, SFSWAP, SGCB, SGCE, SH3BP5, SHCBP1, SHISA2, SHQ1, SIDT1, SIKE1, SKAP1, SLAMF1, SLAMF8, SLC16A1, SLC16A3, SLC17A7, SLC1A6, SLC25A14, SLC28A1, SLC29A1, SLC2A3, SLC30A10, SLC35A3, SLC38A10, SLC39A1, SLC39A10, SLC39A14, SLC39A8, SLC43A3, SLC48A1, SLC51B, SLC7A1, SLFN13, SLIT3, SLPI, SMAD6, SMC2, SMCHD1, SMIM14, SMN1, SMOX, SMURF1, SNAI1, SNCA, SNRPD1, SNRPE, SNRPF, SNTB1, SNX7, SOCS5, SOD2, SOX9, SPAG4, SPIC, SPIN1, SPINT2, SPRY2, SPTBN5, SRD5A1, SRGAP3, SRGN, SRP68, SRPRA, SRSF11, SSBP1, SSBP4, SSX1, SSX2, SSX2IP, ST8SIA2, STAT3, STIP1, STK17B, STK4, STMN1, STOML1, STS, SULT1A1, SUSD3, SYNE3, TACO1, TACSTD2, TAF1, TAF9, TANC1, TANGO6, TARP, TBL1X, TBPL1, TBX2, TBXT, TCF12, TCP1, TEAD4, TGFB2, TGFBR3, THBS2, TIMM17A, TJP2, TKT, TLCD3A, TLE3, TLE4, TM9SF1, TMCO1, TMED4, TMEM158, TMEM176A, TMEM268, TMEM41B, TMEM54, TMPO, TMT1B, TNFRSF4, TNIK, TOMM40, TOP2A, TOX4, TPM1, TPP2, TPSB2, TRIM59, TRPV6, TSHZ1, TSNAXIP1, TTC8, TTN, TTYH1, TUFT1, TXN, UBE2G2, UBIAD1, UBR5, UCP2, UGDH, UMPS, UNC119, UPB1, USP34, USP9X, VAV1, VDAC1, VEGFA, WARS2, WIPF2, WLS, WNT10A, WNT10B, WSB2, WWC2, WWP2, XPC, YDJC, YES1, YME1L1, YWHAB, YWHAG, YWHAZ, ZBTB38, ZCCHC3, ZDHHC11, ZNF165, ZNF185, ZNF227, ZNF267, ZNF324B, ZNF432, ZNF467, ZNF580, ZNF639, ZNF787, ZNF821, ZWILCH

Column: ADVS-8-2101458-s006.xlsx-S_Table_8_1_TCGA-Unnamed_142
Caption: Supporting Table 8.1  Click here for additional data file
Genes (828): AACS, AADACL4, AARD, AASDHPPT, ABHD18, ABHD4, ACBD3, ACOT12, ACRV1, ACTN1, ACTR2, ACYP2, ADAMTS4, ADCY7, ADD3, ADGRG1, ADGRG2, ADGRG3, ADGRG5, ADISSP, ADORA3, AGO1, AHCYL2, AIM2, AKAP10, AKAP6, AKT3, ALAS1, ALDH18A1, ALDH2, ALDH6A1, ALG9, ALOX15B, ALPP, AMOT, ANAPC11, ANAPC5, ANGPT2, ANKRD10, ANKRD29, ANKRD34A, AP3M1, APH1A, APLP2, APOOL, AQP3, AQR, AR, ARC, ARHGAP10, ARHGAP35, ARHGEF17, ARL5B, ARMCX1, ASAH2, ASPH, ASXL1, ASXL2, ATP12A, ATP1B1, ATP2C2, ATP5F1D, ATP5MC3, ATP5MK, ATP6V0A2, ATP6V1A, AURKA, AXL, B4GALT1, B4GALT3, BACH1, BATF, BATF3, BAZ1A, BHLHE40, BID, BLMH, BOP1, BRD2, BRD8, BRIP1, BST2, BTRC, BUB3, C12orf75, C14orf132, C1orf21, C1orf54, C3, C4orf33, CABIN1, CABLES1, CACNA1E, CALB1, CALD1, CALM3, CAMK2A, CAMK2B, CAMSAP1, CAPN1, CARD19, CARD9, CBX8, CCDC38, CCDC59, CCDC68, CCDC93, CCKBR, CCL2, CCL20, CCL4, CCL5, CCN1, CCN2, CCNB2, CCND3, CCNH, CCT4, CD24, CD40, CD40LG, CD44, CD52, CDC20, CDC37, CDC42EP2, CDC5L, CDC6, CDC7, CDCA4, CDK2, CDKN2C, CDR2, CDV3, CDX2, CDY2B, CEMIP2, CENPL, CENPN, CEP41, CEP55, CHAF1A, CHCHD6, CHGB, CHL1, CHRDL1, CHST2, CITED1, CITED2, CKMT2, CLCN6, CLDN1, CLDN14, CLIC4, CMPK2, CMTM3, CNN3, COA1, COL11A1, COL4A5, COL5A1, COL6A1, COMT, COX11, COX8A, CP, CPLX1, CPT2, CRADD, CREB5, CRIM1, CRIPTO, CROT, CSF2RB, CSNK1E, CTAG2, CTAGE9, CTBP2, CTNNA1, CTNND2, CTSD, CTSE, CTSV, CTTN, CUL3, CWH43, CX3CR1, CXCL8, CXCR4, CYTH1, DAP, DAPP1, DBF4B, DBR1, DCAF10, DDA1, DDAH2, DDIT3, DEAF1, DECR1, DEDD, DEGS1, DELE1, DENND5A, DHRS9, DIRAS3, DIXDC1, DNAJA2, DNAJB4, DNAJB6, DNAJC27, DNAJC7, DNM1, DOCK6, DPP4, DSG4, DUSP11, DUSP5, DUSP9, E2F1, ECEL1, EDF1, EDN3, EFHC2, EFNB2, EIF2AK2, EIF2AK3, ELAVL2, ELL2, ELMO1, ELMOD1, EMILIN1, ENAH, ENOX2, ENTPD1, EPB41L3, EPHA6, EPHX4, EPPK1, EPS15, ERCC5, ERCC6L, ETF1, ETFB, ETS2, ETV4, EVA1C, EVL, F2RL1, FABP1, FAF1, FAM107B, FAM114A1, FAM120AOS, FAM131A, FAP, FARSB, FAS, FASTK, FBLN2, FBN1, FBXO39, FCGR1A, FCHO1, FCMR, FCN1, FEZ1, FGF11, FGF17, FGF19, FGFBP3, FHL1, FILIP1L, FKBP14, FKBP1A, FKBP5, FLNB, FN1, FNDC3A, FNDC3B, FNDC8, FOS, FOXK2, FSCN1, FSTL1, FUBP1, FYB1, FZD3, FZD8, G6PD, GAB1, GABPB2, GABRA4, GAD1, GALC, GALNT12, GALNT3, GAP43, GATA3, GCNT2, GCSH, GDPD5, GGTA1, GLG1, GLRA1, GLRX2, GLRX3, GLYAT, GMFG, GNA12, GNG2, GNG4, GNG5, GNRH1, GORASP1, GOSR2, GPA33, GPATCH4, GPC1, GPR171, GPRASP1, GPRC5A, GPSM3, GPT2, GRPEL2, GSK3B, GSTA4, GSTT1, GSTT2, GTF3C1, GUCY1A1, GUCY1B1, GULP1, GYPB, GZMH, H1-5, H2AC6, H2BC21, HAAO, HABP4, HAS2, HBD, HCRT, HDHD2, HEXB, HNF4G, HOMER3, HOXC4, HPCA, HPN, HRH1, HS3ST1, HSH2D, HSPA2, HSPA4, HTR1B, HTR2C, HTR7, IBSP, ICAM3, ID2, IDH3A, IFI16, IFI6, IFIH1, IFT56, IGFALS, IGLL1, IL17RB, IL6, IL6ST, INHBA, INPP5E, IPO9, IQGAP3, IRAK3, IRF1, IRS1, ITGA9, ITGB1, ITGB1BP1, ITGB3, ITPR2, ITPR3, JAK1, JCAD, JMJD8, JRKL, JUN, JUNB, KALRN, KATNBL1, KBTBD2, KCNA5, KCNB1, KCND3, KCNE3, KCNG3, KCNJ2, KCNJ3, KCNMB1, KCNN3, KDM6A, KHSRP, KLC1, KLF4, KLF6, KPNA5, KRT6A, LALBA, LAMC3, LETM1, LIPT1, LMNB1, LMNB2, LNPEP, LPCAT1, LRRC15, LRRC8B, LRRN1, LRRN3, LSM2, LUC7L3, LYAR, MAFB, MAFF, MAGEC1, MAGOHB, MAL, MAP1A, MAPKAP1, MAPKAPK2, MATN2, MATR3, MBLAC2, MBNL1, MCF2L, MCM2, MCM3, MCM5, MCUB, MDC1, MDK, MDM2, MED27, MEF2C, MID1IP1, MIF, MITF, MLLT1, MOB4, MPEG1, MPPED2, MREG, MRPL19, MRTFA, MSC, MSH6, MT1X, MTHFS, MTM1, MTMR11, MTPN, MVD, MXI1, MYBL1, MYC, MYH11, MYLK, MYO1C, MYRFL, NADK, NAMPT, NBR1, NCOA3, NCS1, NDRG2, NDUFB1, NDUFB9, NDUFS2, NDUFS3, NEBL, NEDD9, NELFB, NELL2, NES, NFE2L1, NFKB2, NIBAN1, NKTR, NLRP1, NMI, NMT1, NNMT, NPAS3, NPC2, NPS, NPY, NPY1R, NRP1, NSDHL, NSMCE2, NUP205, NUP58, ODF1, OGA, OGFRL1, OLA1, OLFM3, OLFML2B, OMD, OR1D5, OR1N1, OR7A5, OSBP, OTOG, OXSR1, P2RY14, P3H3, PACSIN2, PANX3, PAPOLB, PAQR8, PARP12, PCK2, PCLAF, PCM1, PCSK6, PDLIM1, PDP1, PDS5B, PEBP1, PECR, PEDS1, PEG3, PEX19, PFN1, PGAM1, PGD, PGRMC1, PHF2, PHF5A, PHLDA2, PIGR, PIK3CB, PINK1, PISD, PKM, PLA2G4A, PLAGL1, PLAT, PLCB4, PLP1, PLP2, PLXNA2, PNISR, PNO1, PNOC, PNP, PNRC2, POLA2, POLE, POLR2H, POLR3G, POMT1, POSTN, PPFIBP2, PPIA, PPIL3, PPP1R12B, PPP1R14A, PPP1R14C, PPP2CB, PRKCB, PRKCD, PRKCH, PRMT5, PROSER1, PRPS1, PRSS3, PSIP1, PSMA7, PSMB5, PSMC2, PSMC3, PSMD13, PSME2, PTAFR, PTDSS1, PTGER1, PTPN13, PTPRA, PTPRD, PTPRF, PTPRO, PTTG1, PTX3, PUM1, PURA, PWP2, PYGL, RAB11FIP2, RAB3A, RAB3IP, RAB5A, RAB7A, RAB8B, RABGEF1, RACGAP1, RAD51C, RAD54B, RALB, RAMP1, RANBP9, RAP1A, RASEF, RASSF9, RB1, RBBP6, RBCK1, RBM12B, RBM28, RBM7, RBMS3, RDH10, RDX, REG3G, RFC3, RFC4, RFX2, RGS22, RIOK2, RIPPLY2, RLIM, RMDN1, RNASEH2A, RND1, RNF111, RNF26, ROCK2, RP2, RPIA, RPL18A, RPL22, RPL23, RPL32, RPN2, RPS24, RPS27, RPS27A, RPS28, RPS9, RUFY4, RUSC2, S100A8, S100A9, SAE1, SALL1, SAMD12, SAMD4B, SASS6, SCARB1, SCARB2, SDCBP, SDHB, SDHC, SEC14L2, SEC14L5, SEC23B, SEC61B, SELENOK, SEMA4B, SERPINB8, SFT2D2, SH3BGRL2, SHC1, SHMT1, SIRPA, SLC12A3, SLC12A7, SLC13A3, SLC16A2, SLC1A3, SLC22A12, SLC22A25, SLC24A3, SLC25A15, SLC25A17, SLC25A51, SLC25A6, SLC2A10, SLC35B1, SLC38A5, SLC6A11, SLC75A1, SNAP25, SNAPC3, SNAPIN, SNRPF, SNX10, SNX27, SNX5, SPAG5, SPATA13, SPHK1, SPOCD1, SPOCK1, SPOPL, SPR, SPRR1B, SPRY1, SPSB2, SPTLC2, SQOR, SRCAP, SRPK1, SRSF1, SRSF2, SRSF7, SST, ST6GALNAC5, ST7, ST8SIA3, STAMBPL1, STC2, STEAP2, STMN1, STMN3, STOML2, STUB1, STX3, SUSD4, SYAP1, SYT1, TAAR8, TAF10, TBC1D9, TCEAL9, TCF7L2, TCP1, TEAD1, TESC, TFAP2C, TFB2M, TFEB, TGM2, THBS4, TICRR, TINF2, TIPARP, TK1, TKT, TMEM100, TMEM106A, TMEM143, TMEM158, TMEM163, TMEM64, TMEM70, TMPO, TMSB10, TMSB4X, TNFAIP2, TNFRSF19, TNFRSF1A, TNFSF13B, TOMM22, TOMM5, TOR1A, TOR3A, TPBG, TPM2, TPP1, TPR, TRAF1, TRAF4, TRAPPC8, TRIM17, TRIP12, TRIP6, TRMT10B, TROAP, TSC22D1, TSPAN2, TSR1, TUBA4A, TUG1, TXNL1, TYK2, TYMS, UBE2C, UBE2D1, UBE2D3, UBIAD1, UBR4, UCHL5, UCP3, UGP2, UQCR10, UQCR11, USH1G, USP34, USP4, UTP3, VAX2, VCAN, VDR, VGLL1, VPS45, WARS1, WASF1, WDR43, WDR49, WTIP, XPOT, YEATS2, ZBP1, ZBTB24, ZBTB39, ZFTRAF1, ZNF235, ZNF445, ZNF574, ZNF703, ZNF765, ZNFX1, ZSWIM1, ZSWIM6

Column: ADVS-8-2101458-s006.xlsx-S_Table_8_1_TCGA-Unnamed_143
Caption: Supporting Table 8.1  Click here for additional data file
Genes (824): AASDHPPT, ABL2, ACADS, ACOXL, ACP3, ACP5, ACSM3, ADAM17, ADAM19, ADAMDEC1, ADCY7, ADGRG1, ADIPOQ, AEBP2, AEN, AGFG1, AGTPBP1, AHR, AKAP13, ALDH1A1, ALDH1A2, ALDH1A3, ALDH4A1, ALK, ALX3, ANGPT1, ANGPTL4, ANK3, ANKRA2, ANP32E, ANPEP, APAF1, AQP2, AQP3, AR, ARHGAP44, ARHGEF1, ARHGEF18, ARPC1A, ARRB1, ASAH2, ASNS, ATF2, ATF6, ATG2B, ATM, ATP1B1, ATP5F1E, ATP5MC1, ATP5MC3, ATP6V0E2, ATP9A, ATRX, ATXN1, ATXN2L, AVPR1A, BBLN, BCLAF1, BOC, BORCS7, BRMS1L, BRS3, BTBD9, BTG2, BUB3, BUD31, BYSL, BZW2, C1QBP, C4B, C6orf141, C6orf58, C8B, C8orf82, CA8, CALM1, CAMK2D, CAP2, CAPN5, CAPS, CASP10, CASP3, CAV1, CAV2, CBFA2T2, CBFB, CBLN1, CBS, CBX6, CCDC150, CCDC80, CCDC90B, CCL3, CCL3L3, CCL5, CCNA2, CCNB2, CCNB3, CCND2, CCNE1, CCT3, CD151, CD302, CD44, CD47, CD63, CD7, CD80, CDC25C, CDC37L1, CDC42, CDC42EP2, CDC50A, CDH11, CDH5, CDK2AP1, CDK6, CDKN1A, CDS1, CENPQ, CEP290, CEP55, CGREF1, CHD2, CHIA, CHPT1, CHRNB4, CHST2, CISD2, CISH, CKS2, CLASP1, CLDN23, CLDN9, CLIC2, CLIP1, CLNS1A, CLTC, CNRIP1, CNTLN, CNTNAP1, COL18A1, COL3A1, COL4A5, COX5B, COX6A1, COX6C, CPEB4, CPTP, CREM, CRIP2, CSNK1G3, CSNK2A1, CST5, CSTA, CTPS1, CTSL, CXADR, CXCL1, CXCL9, CXCR2, CYCS, CYFIP2, CYP1B1, CYP51A1, CYP7A1, CYS1, DAPP1, DAXX, DCTN4, DDIT4, DDX17, DDX46, DEF8, DENND3, DENND4B, DGCR2, DGKK, DHDDS, DHFR, DHRS13, DIPK1A, DIRAS2, DKC1, DMRTB1, DNAJC6, DNAJC9, DNMT3B, DNTT, DSTYK, DTX3L, DUSP4, DUSP8, DYNC1LI2, DYNC2I2, EBAG9, EDA2R, EDAR, EDRF1, EFCAB7, EFNA3, EIF1, EIF2B3, EIF2D, EIF4B, EIF4G3, ELAVL1, ELMO1, ELOVL6, EMC1, EMP2, ENPP1, ENTREP1, ERLIN2, EXOG, EZH2, F2R, FAM178B, FAM204A, FAS, FAU, FBLIM1, FBN2, FBRSL1, FBXL7, FBXO32, FBXO5, FBXO6, FCGR1A, FEN1, FER, FGF1, FGF8, FGFR3, FHIP1B, FKBP5, FLT3, FLVCR2, FN1, FOS, FOSL1, FOXC1, FOXD4L3, FOXO3, FRMD4A, FSD1L, FTH1, FTO, FXN, FXYD5, FYB1, FYN, FZD1, GAB1, GABRA1, GALNT11, GALNT12, GCC2, GCH1, GCLM, GCNT3, GCSH, GDF15, GDF5, GGH, GLI3, GLRA2, GLRX, GLRX2, GM2A, GNA13, GNAI1, GNAQ, GNG5, GNL1, GNRH2, GOSR1, GOSR2, GP1BA, GP2, GPC4, GPD1, GPR34, GPSM3, GPX1, GRB2, GRIN2D, GRN, GSN, GSTM2, GSTO1, GUK1, H1-0, H1-10, H2AC11, H2BC3, H3C3, H4C2, HADH, HBEGF, HCFC1R1, HDAC2, HDHD2, HELLS, HINT3, HIP1, HLA-B, HLA-DPB1, HLA-DQB1, HLA-E, HLTF, HMGB2, HMGB3, HMOX1, HNF1B, HNRNPA2B1, HOXA2, HOXA4, HPDL, HPGD, HRH3, HROB, HS6ST2, HSD11B2, HSD17B11, HSPA8, HSPA9, HTR1D, HTRA1, ICAM1, IFNA2, IFNGR1, IFT20, IGFBP2, IGFBP5, IGFBP7, IKBKE, IL1B, ILF3, ILRUN, INHBA, IQGAP1, IRF7, IRS2, IRX2, ISCU, ISG20, ISOC2, ITGAM, ITGAV, ITGB3, ITPR1, ITPR2, ITSN2, JADE3, JARID2, JOSD1, KALRN, KCNC1, KCNK1, KHSRP, KIAA1217, KIDINS220, KIF14, KIF18B, KIF20A, KIF3B, KIT, KLF2, KLF4, KLF5, KLHL23, KLHL4, KRTAP5-2, LAMA4, LAMB3, LAMB4, LAPTM4B, LASP1, LAX1, LBH, LGALS1, LGALS9, LHCGR, LIF, LILRA1, LMNB1, LONRF3, LOX, LPIN1, LRRK1, LRRN3, LYPLAL1, MACF1, MAD1L1, MAGEC2, MAP1B, MAPK8IP1, MAPT, MASTL, MATN2, MCM2, MCM3, MCM5, MCM6, MIX23, MKLN1, MOB4, MOGAT1, MREG, MS4A4A, MT2A, MT3, MTBP, MTERF1, MVD, MX1, MYBL2, MYH14, MYO5B, MYO5C, NABP1, NAE1, NAV3, NAXD, NBR1, NCBP3, NDUFA2, NDUFAB1, NDUFB3, NDUFB5, NDUFS5, NEGR1, NEK2, NFE2L1, NFKBIA, NFKBIZ, NHP2, NHSL3, NID2, NLGN4X, NNMT, NOL11, NOLC1, NOP56, NOSIP, NPHP1, NPPC, NRARP, NTN3, NUDT17, NUDT5, NUP160, NUP210, NUP214, OGDH, OGN, ONECUT1, OPN3, OPTN, OR1A1, OR52B4, OR7C1, ORC5, OSBP, OSBPL2, OSER1, OSTF1, OTOL1, OTULIN, OXTR, P2RX7, PABPC1, PAEP, PAFAH1B3, PALM, PAM, PAPSS2, PARD3B, PARD6A, PATZ1, PAX1, PBX2, PCDHGC4, PCSK6, PCYOX1L, PCYT2, PDCD4, PDE1C, PDGFRB, PDHA1, PDIA4, PDIA5, PDK2, PDLIM1, PDXP, PER2, PFN1, PGK1, PHACTR3, PHLDA1, PHYH, PIAS2, PIGS, PIGZ, PIK3CD, PKD1, PKN3, PLA2G15, PLAC8, PLAGL1, PLAU, PLCE1, PLEK, PLEKHA4, PLIN3, PLK2, PLPP1, PLPPR2, PLTP, PLVAP, PLXNA3, PM20D1, PMCH, PNO1, PNRC1, POLDIP3, POLE2, POMC, PPA1, PPL, PPM1B, PPP1CB, PPP1R2, PPP2CA, PRAME, PRDM1, PRKAR2B, PRKCD, PRKCE, PRKCQ, PRMT1, PRMT7, PROM2, PRPF31, PRUNE1, PSEN2, PSG2, PSMB5, PSMB6, PSMC3, PSMC4, PSMD14, PSME1, PTCD3, PTGER3, PTGS2, PTPN3, PTPRM, PTPRO, PUF60, PYGB, QKI, RAB11FIP4, RABGAP1L, RAC2, RAD51D, RAD54L, RAF1, RANBP2, RAPGEF1, RAPGEF5, RASGRP3, RASSF2, RBBP4, RBM7, RBMS3, RBP1, RCC1, RCN1, RELN, RFWD3, RGS5, RHOG, RIOK1, RIOK3, RIPOR1, RIT1, RLN2, RNF14, RNF141, ROR1, RPL17, RPL3, RPS27A, RPS29, RPS3, RPS6KA4, RRAGA, RRAGC, RTL10, RTN4, RUFY3, RUNX1, RUVBL1, S100A11, S100A13, SAA4, SACS, SAMD9, SATB1, SBNO1, SCHIP1, SCML1, SCN7A, SDC2, SDHA, SDS, SEC23A, SEC61G, SEL1L3, SELENOP, SERPINB1, SERPINB2, SERPINF1, SERPINI1, SERTAD1, SFRP2, SFTPC, SGCB, SH3BGRL, SH3BP5, SH3TC2, SHCBP1, SHMT1, SIK1, SIRPA, SKIC2, SKP2, SLC19A2, SLC20A2, SLC25A15, SLC25A40, SLC27A2, SLC30A5, SLC35C1, SLC35G2, SLC37A4, SLC39A2, SLC39A8, SLC40A1, SLC49A3, SLC52A2, SLC5A3, SLC6A8, SLC7A1, SLC8A1, SMARCD3, SMARCE1, SMCO4, SMO, SNRPA, SNRPB, SNRPG, SNTG1, SNX11, SNX19, SOWAHC, SOX13, SPAG16, SPC25, SPCS3, SPG7, SPHK2, SPNS2, SPNS3, SPOCK1, SPRED2, SPRY1, SPSB4, SRI, SRP19, SRPK2, SRRD, SRSF1, SRSF6, SRSF9, SSB, SSPN, SSRP1, ST3GAL1, ST3GAL2, ST6GAL1, STAG3, STAT5A, STAT6, STC1, STIP1, STK32C, SUMF2, SUOX, SVIL, SYCP1, SYK, SYNCRIP, TACC3, TAF11, TANK, TCEA1, TCEAL1, TCF19, TCIRG1, TDRD9, TEAD4, TERT, TEX12, TFEB, TGIF2, TGM2, THBS4, TIMP2, TIMP3, TINAGL1, TIPRL, TJP2, TKT, TLE1, TLK2, TLL1, TMBIM1, TMED10, TMEM108, TMEM141, TMEM154, TMEM165, TMEM268, TMEM35A, TMEM74, TMEM79, TMEM87A, TNC, TNFAIP8, TNFSF15, TOP1MT, TPD52L1, TPR, TRADD, TRIM24, TRIM33, TRIM68, TRIM9, TRIP13, TRIP6, TRPC6, TSC22D2, TSC22D3, TSEN2, TST, TTI2, TUBA4B, TUBB2A, TUBB4B, TUFT1, TUSC3, TWIST2, TXNIP, TYROBP, U2SURP, UBA52, UBAC1, UBE2C, UBE2F, UBE2T, UCHL1, UGT2B4, UHMK1, ULK2, UMPS, UPP1, UQCR10, UQCRB, USP18, UTP25, VAV2, VAV3, VDR, VEGFD, VGLL4, VIP, VLDLR, VMP1, VSNL1, VTCN1, WAPL, WARS1, WDFY3, WDR37, WDR43, WDR86, WEE1, WFS1, WIPI1, WNK4, WSB2, WWOX, XRCC5, YAE1, YIPF2, ZBTB22, ZBTB4, ZC3H12A, ZC3H14, ZC3H3, ZCRB1, ZFAND3, ZFHX3, ZNF195, ZNF37A, ZNF503, ZNF554, ZNF672, ZNF787, ZNF83, ZNF84

Column: ADVS-8-2101458-s006.xlsx-S_Table_8_1_TCGA-Unnamed_144
Caption: Supporting Table 8.1  Click here for additional data file
Genes (798): ABCA1, ABCB8, ABHD4, ACKR3, ACMSD, ACOT11, ACP1, ACTA2, ACTG1, ACTN1, ADAMTS2, ADAP2, ADGRG6, ADH6, ADORA1, AGGF1, AGPAT3, AJUBA, AKAP8, AKR7A2, ALDH4A1, ALDOA, ALG5, ALOX5AP, AMIGO2, AMMECR1L, ANAPC13, ANGPT2, ANTXR1, ANXA4, ANXA8L1, APAF1, APC2, APOBEC3G, APOD, APOF, APOOL, AR, ARG2, ARHGAP28, ARHGAP30, ARHGEF3, ARL17A, ARMCX1, ARPC1B, ARPC3, ARRDC4, ASB15, ASNS, ASS1, ATG2A, ATOSB, ATP1B3, ATP5PB, AURKB, BACH1, BAK1, BAZ1A, BCLAF1, BDKRB1, BHLHE40, BICC1, BLTP2, BMF, BMP1, BORA, BRD2, BRD3, BRDT, BRIP1, BTAF1, BTG1, BTG3, BTLA, BTN3A3, BUB1B, BZW1, C1QTNF1, CA11, CA12, CA3, CACNA1E, CACNB2, CALB1, CALD1, CALM2, CARD10, CARD9, CARS1, CASP3, CASP6, CAVIN1, CAVIN2, CBX5, CCDC86, CCDC88A, CCL4, CCNB1, CCND1, CCND2, CCNH, CCR2, CD14, CD40, CD81, CD99, CDC42SE1, CDC6, CDC73, CDK10, CDKN1A, CDKN1B, CDKN2C, CELSR2, CERK, CERS4, CFAP300, CFD, CFH, CHD4, CHI3L1, CHI3L2, CHL1, CHRM5, CHSY1, CLIC1, CLTB, CLU, CMBL, CNIH1, CNPPD1, CNTRL, COL2A1, COL3A1, COL4A2, COMT, COPS2, CPEB3, CPEB4, CPSF7, CPT1A, CRH, CRIM1, CRIPTO, CRYGD, CSAD, CSGALNACT1, CSRP1, CTSL, CXCL10, CXCL2, CXCR3, CYB561A3, CYP2A7, CYP4F11, CYTH2, DAP3, DBF4B, DCAF4L2, DCTN6, DENND1A, DHCR24, DHRS1, DHRS3, DIRAS2, DNPH1, DOCK9, DOK2, DPYD, DSTN, DTL, DUS2, DUSP8, DYNLT2, DYNLT2B, ECE1, ECHS1, EDEM1, EDN3, EED, EEF1D, EFCC1, EFHC1, EFHD2, EGFL6, ELF3, ELSPBP1, EMILIN3, EMP3, EPN3, ERBB2, ERCC6L, ETS1, EXOSC4, EXT1, FADS3, FAM171A1, FAM174C, FAM181B, FAM43B, FASN, FASTKD1, FBL, FBXO3, FBXO34, FBXO5, FGD5, FGFR3, FGL2, FIBIN, FKBP5, FLG, FOXC1, FOXI2, FOXM1, FRAS1, FRG1, FRMD4A, FRMD4B, FSD1L, FURIN, FUS, FXYD2, G0S2, GABBR1, GABPB1, GABRA1, GADD45G, GAK, GAL, GATAD1, GBP1, GCLC, GCLM, GDF15, GDPD1, GDPD5, GFER, GFPT1, GID4, GINS1, GJB3, GK, GLRB, GNG12, GNG2, GNG7, GNG8, GNRHR, GOLGA2, GP2, GP5, GPATCH1, GPX7, GRB14, GSPT2, GSTA4, GUCY2F, GXYLT2, GYPC, GYS1, H2AC13, H2AX, H3-7, H4C3, HCCS, HDAC4, HDC, HELLS, HEXB, HEY1, HGH1, HLA-A, HLA-C, HLA-G, HMGB1, HMGB2, HMGCS1, HMGN2, HMMR, HNRNPAB, HOXA5, HP, HRAS, HROB, HS3ST1, HSD11B2, HSD17B11, HSD17B8, HSD3B2, HSP90B1, HSPA9, HSPD1, HTR1E, ID1, ID2, ID4, IDO1, IER3, IFIT3, IFT25, IFT81, IGFALS, IGFBP2, IGSF3, IL12RB2, IL18BP, IL27RA, IL33, IL33R, IL4R, IL7, ILF3, INHBA, INPP4A, IQSEC2, IRX4, ITGB3BP, ITM2A, ITSN2, JAK1, JCHAIN, JPT1, JUNB, KCNAB2, KCNC2, KCNJ16, KCNJ5, KIAA0319, KIF11, KIF13B, KIF23, KIF5C, KIF9, KLF10, KLF3, KLF6, KLHDC7A, KLHL7, KMT5A, KPNB1, KRABD3, KRIT1, KRT7, LAMP5, LAT2, LCK, LCORL, LDLRAP1, LETMD1, LGALS9, LIFR, LIMD2, LIMK1, LINS1, LMO7, LONRF2, LOX, LOXL1, LPAR1, LPCAT1, LPCAT4, LPIN1, LPIN2, LRRFIP1, LTBP2, LURAP1L, LY96, MAD2L1, MAGED1, MAMDC4, MAN1A1, MAP1B, MAP1LC3A, MAP3K14, MAP6, MAPK14, MAT2B, MATK, MATN2, MCM10, MCM7, MCOLN3, MDC1, MED24, MED27, MEGF11, MEGF8, MERTK, METTL14, MFAP1, MID2, MKRN1, MLF2, MLH3, MME, MMP13, MN1, MOB3C, MORC1, MORF4L2, MOSPD3, MOXD1, MPHOSPH6, MPP1, MRPL33, MRPL51, MRPS22, MRPS27, MS4A2, MSLN, MST1, MTERF3, MTHFD1, MTIF2, MTMR7, MXD1, MXRA8, MYCBP, MYO1A, NAA15, NAB1, NAB2, NANOS1, NAP1L3, NASP, NCALD, NCAPH, NCF2, NCKAP1L, NDE1, NDRG1, NDUFB9, NDUFS1, NDUFS2, NECAB1, NELL2, NFATC2IP, NFKB2, NFKBIB, NMB, NME4, NOP16, NOTCH2, NPC2, NPR3, NR3C2, NRXN1, NRXN3, NSD1, NSD2, NSG2, NT5C, NTPCR, NUDT1, NUP43, OAZ1, OR52I2, OR5F1, OR7G3, OR8U9, ORC5, ORMDL2, PAIP1, PAK6, PALM, PANK3, PAPLN, PARD6B, PARK7, PC, PCDH8, PCDHA10, PCDHGB4, PCK2, PCM1, PDCD2L, PDE2A, PDGFRB, PDLIM1, PELI2, PFKFB3, PFN1, PFN2, PGD, PGK1, PGM1, PHACTR2, PHF21A, PICALM, PIGA, PIGH, PIK3R2, PIKFYVE, PITX1, PKNOX2, PKP3, PLAC8, PLAGL1, PLCB3, PLEKHO2, PLK4, PLXDC2, PLXNA4, PMS1, PNPLA2, POC1A, PODXL, POGLUT3, POLD3, POLE2, PON2, POR, POU5F1, PPARD, PPBP, PPDPF, PPEF2, PPP1R12B, PPP2R1A, PPP2R2C, PPP2R3A, PPP3CA, PRELID3A, PRELID3B, PRKAB2, PRKCE, PRKCG, PRKDC, PRL, PRMT7, PRPF4, PRRX1, PRSS23, PRTG, PSEN2, PSMA5, PSMB10, PSMB7, PSMC4, PSMC5, PSMD6, PSME2, PTCD3, PTK2B, PTP4A3, PTPRCAP, PTRH2, PUDP, PYGO2, RAB2A, RABAC1, RAI14, RAP1B, RAPGEF2, RAPGEF6, RARB, RASGRF1, RASGRP2, RB1, RBBP5, RBBP8, RBCK1, RBM47, RBM5, RBM8A, RBPJL, RCAN3, RDH16, RECQL, REV3L, REXO2, RFNG, RGS13, RHBDD3, RHOH, RIC8B, RIF1, RLN1, RNF2, RP2, RPL14, RPL3L, RPS13, RPS27, RPS28, RRAD, RRM2, RRP15, RSKR, RXRG, S100A13, S100P, SACK1A, SALL4, SAMD12, SAMD9L, SAMSN1, SARDH, SAT1, SAXO6, SCARA3, SCCPDH, SCGB2A2, SCML2, SCN1B, SCN2A, SCYL2, SDC1, SDC4, SEC13, SEC16A, SEC24B, SEC24D, SENP6, SERBP1, SERPINA1, SERPINA12, SERPINA5, SERPINH1, SF1, SFRP2, SFT2D1, SGMS1, SGPL1, SGTA, SH2D4A, SHC2, SKA3, SKIC3, SKIL, SLC10A3, SLC18A2, SLC19A1, SLC1A5, SLC20A1, SLC25A13, SLC26A4, SLC26A6, SLC29A1, SLC30A8, SLC35A1, SLC35D1, SLC35E2B, SLC35F2, SLC38A1, SLC39A13, SLC3A2, SLC44A1, SLPI, SMAGP, SMARCE1, SMC4, SMIM26, SMPD2, SMYD3, SNN, SNRPB2, SOAT1, SORD, SORL1, SPARC, SPARCL1, SPG21, SPINT1, SPP1, SRD5A1, SRF, SRM, SRPK1, SRRT, SRSF1, SRSF11, SRSF6, SSPN, SSX2IP, ST3GAL5, ST6GALNAC1, ST6GALNAC4, STON2, STRN3, STXBP4, SUN1, SUPT5H, TAB2, TAC1, TACSTD2, TAF12, TAOK1, TAP2, TAX1BP1, TBC1D4, TBL1X, TCIRG1, TCP11L1, TEAD3, TEAD4, TESC, TFRC, TGFBI, TGIF1, TGIF2, THAP1, THRSP, THSD4, THSD7A, THY1, TIPIN, TLCD3A, TLR2, TLR4, TM4SF1, TMC6, TMCC2, TMED8, TMEM123, TMEM205, TMEM45A, TMPRSS2, TNFRSF10B, TNKS, TNNI1, TNNT2, TOMM20, TOPORS, TOX3, TP53BP2, TP53INP2, TP63, TRAFD1, TREM1, TRIM13, TRIM29, TRIM38, TRIM55, TRIOBP, TRIP10, TRNP1, TRO, TRPM8, TSHR, TSPAN13, TSPAN33, TSR2, TUBA1A, TUBA3C, TUBB, TUBG2, TUSC3, TXNDC15, U2AF1, UBA3, UBA7, UBE2C, UBE2D2, UBE2K, UBE2V2, UBE4B, UBL3, UBLCP1, UBR7, UCHL5, UCN2, UGT2B7, UQCRC1, UQCRH, USP44, USP9X, UTP18, VANGL1, VAT1, VEGFB, VLDLR, VPS52, WBP11, WDR47, WEE1, WIPI1, WSB1, WSCD2, YTHDF2, ZBED1, ZBTB20, ZBTB43, ZC3HAV1, ZFTA, ZG16, ZMYM1, ZMYM2, ZMYM5, ZNF101, ZNF24, ZNF264, ZNF467, ZNF721, ZNRF3, ZYG11B, ZYX
